Paper: PMC7611907
Source: Rummagene, which extracts columns of genes from supplementary tables. Genes are given as human symbols even where the study used another organism, and not in the table's order.

Column: EMS128856-supplement-Supplementary_Data_3.xlsx-Table_S3-Unnamed_1
Caption: sets of mitochondrial genes, immunoglobulin genes, ribosomal protein genes and long noncoding RNA genes (**Supplementary Data 3**)
Genes (398): ATAD1 VDAC3 CPT2 HIBADH BCS1L SCO1 TMEM70 TIMM50 SLC25A10 SUOX SUPV3L1 NDUFB11 TIMM17A SDHAF3 REXO2 FARS2 NDUFV3 FAHD2A UQCRH TIMM17B PTGES2 COX4I1 DNLZ ABCB10 ATP5F1C NFS1 HSD17B10 FDX2 ETFB TIMM21 NDUFAB1 ACAD8 NDUFB10 PRODH2 CCDC90B COX7A1 CMC1 COX14 MRPL58 MIPEP FXN IDH3A NDUFS6 LIAS PTCD3 GHITM CLPB COX8A MTHFD1L BDH1 COQ10B COX6B1 IDE GK MTFMT NDUFA2 ACAD9 AFG1L NIT2 C8orf82 TIMM8A COX6A2 COX11 NDUFAF4 HSPD1 HSPE1 PPA2 DNAJA3 TRNT1 GLDC SLC25A20 COX16 COA5 ETFA TRIAP1 AFG3L2 ECHDC2 SLC25A11 ISCU SLC25A25 RMND1 SLC25A35 ACADS LYRM4 NDUFC2 SLC25A1 ACO2 NDUFS7 COQ4 PDK3 MTG2 PC MICOS10 SURF1 EHHADH CKMT2 GATB NDUFA9 ATP5MG MMUT COX6A1 SLC25A12 MT-ATP6 TIMM10 PTRH1 NDUFV2 HCCS MTX2 PPTC7 SLC25A18 AUH OGDHL TIMM9 UQCRB SLIRP ACSF3 UCP1 HSD17B8 TOMM22 SLC25A13 NOA1 OXNAD1 VARS2 MCUR1 NDUFB2 TACO1 NDUFV1 ALDH6A1 TSFM NDUFB6 PHB2 MLYCD CPT1A PDK2 THEM4 LETM1 SLC25A16 CARS2 ERAL1 UQCC1 PDSS1 ECI1 ECHDC1 POLDIP2 DNAJC11 ETFDH GPD2 COQ8A TAMM41 MCCC1 SFXN1 C6orf136 MRRF NDUFAF6 CHCHD10 SOD2 ALDH1B1 CBR4 IDH2 HSCB NDUFB3 CHDH TXNRD2 AK4 PHB1 SLC25A42 MOCS1 ADHFE1 MPC1L PRELID2 POLRMT TMEM126A MIX23 SLC25A21 ME2 NARS2 ACADM RIDA IVD MTCH2 XPNPEP3 ADCK5 SARS2 SPRYD4 VWA8 HINT2 DLD ACADL SLC25A5 ATP5PF HSPA9 BCKDHB DHTKD1 SLC25A22 MPC1 SSBP1 ACOT13 TRAP1 SARDH COQ6 WARS2 MSRB2 SMDT1 MARS2 NDUFS8 MCCC2 ACAD10 CRAT NDUFC1 YARS2 NDUFB5 PRELID3B APOOL MTIF2 SPG7 IBA57 FECH CMC2 HAGH ATP5ME NDUFA7 COA6 MFN2 ECHDC3 NDUFA6 MIMS1 NDUFAF1 ALAS1 MPV17 ATP5IF1 GCDH TIMM44 TXN2 LACTB DECR1 TOMM40 MRM3 LIPT2 TIMM10B TOMM40L NDUFA5 MTCH1 AK2 COX17 ECH1 TUFM MTG1 HSDL2 NDUFS4 ATP5MC3 L2HGDH MFN1 MICOS13 SLC25A4 SLC25A51 ABCB7 NDUFS3 PTGR3 HADH ATPAF2 ACSM1 GLRX2 LETMD1 SDHAF2 DHRS4 VDAC2 TMEM14C FDX1 SPR IDH3G COX6C ACAA2 MTX1 GLRX5 RPUSD3 BCKDHA CISD1 PPIF CHCHD1 ALDH4A1 OXCT1 SQOR ATP5PB SLC25A31 PDP1 NDUFS5 ACSM3 LONP1 ME3 ALDH9A1 COX7A2 SLC25A24 COX5B PDK1 BPHL NDUFB9 GSTK1 CHCHD3 NDUFA12 NDUFS2 SUCLG2 ATAD3A AKAP1 ATP5PD CYCS NDUFAF5 IARS2 SLC25A26 MRM1 NDUFB7 SUCLG1 PRDX3 SLC25A29 SLC25A15 SLC25A30 SDHC EARS2 HIGD2A COX7C GCAT CLPX GATD3 IDH3B ACAT1 C1QBP COQ2 GATC NDUFA10 COQ10A MTO1 ABHD11 SLC25A45 BCKDK VDAC1 GUF1 FDXR DARS2 MECR DAP3 SCO2 OPA1 SLC25A19 ACADSB PNPLA8 TIMM13 GLS TOMM7 LYRM7 ABCB8 ACSM5 MT-CO2 COX15 TIMM8B GFM2 PTCD2 ETFRF1 RTN4IP1 MTERF2 ATP5PO MALSU1 ETHE1 STOML2 ALKBH7 HIBCH CLYBL SLC30A9 ACADVL SAMM50 PRODH NDUFB8 COX10 ECI2 ALDH2 NIPSNAP2 PCCA SDHAF1 NDUFA3 ECHS1 PITRM1 MCAT LARS2 AIFM1 GRHPR NFU1 SLC25A39 HADHA MCEE PYURF TIMM22 GATM CLPP PCCB IMMT AK3 PDSS2 TIMM23 NDUFA8 CHCHD4

Column: EMS128856-supplement-Supplementary_Data_3.xlsx-Table_S3-Unnamed_2
Caption: sets of mitochondrial genes, immunoglobulin genes, ribosomal protein genes and long noncoding RNA genes (**Supplementary Data 3**)
Genes (396): FDPS GCSH NDUFAF2 LAP3 MGST1 HSPB7 MT-ND2 NUBPL QRSL1 HSDL1 AURKAIP1 GADD45GIP1 COX19 SLC25A23 COX20 PTCD1 NRDC PGS1 AHCYL1 GLS2 UQCR11 PCK2 ACCS MTFP1 COA8 C5orf63 MT-CO3 PNPO DHRS1 NUDT2 PTRH2 RARS2 TSTD1 UCP3 CYB5B MTERF4 HEMK1 ALKBH3 GFER NIPSNAP1 HAO2 SHMT2 OMA1 RAB35 LYRM2 SLC16A1 DGUOK COX6B2 NT5M TMEM143 SIRT3 GSR SLC25A48 MTFR1L GPI SLC16A11 NLN ABCD2 ENDOG MCU NDUFAF8 SLC25A33 ALDH5A1 STOM ACSS3 SLC16A7 SFXN3 OXA1L ALDH1L1 AMT TOP3A DCAKD TYSND1 ALAS2 TFB1M SLC25A27 ME1 HDHD5 ALDH18A1 SLC25A14 ACSM2A SLC25A28 RMDN1 GUK1 ACACB NIF3L1 COA3 SLC25A37 SLC25A36 ALDH7A1 ACAA1 ACOX3 CROT TMEM11 TCAIM AADAT HEBP1 MPV17L HOGA1 PRDX5 DNAJC15 TXNRD1 DNAJC4 PDF TARS1 DTYMK PAM16 IDI1 MT-ND5 LYRM1 BLOC1S1 DNAJC28 ATPAF1 TKT FPGS TIMM29 KYAT3 RPS18 BLTP2 SDSL CISD2 D2HGDH RDH11 TRMU SHMT1 MTHFS MTRFR HSD17B4 PRDX6 ABHD10 PHYH GLYAT TST NADK2 GRSF1 GSTO1 POLG COX8C METTL17 AASS GLYCTK DGLUCY ALDH1L2 COX4I2 NIT1 TMEM65 FASTKD4 RBFA SIRT5 ACSL6 TEFM MAVS ATP23 CHCHD2 OSBPL1A MACROD1 UQCC4 ABCB9 ABCA13 CPOX TRIT1 TMEM177 TTC19 PRELID3A MRS2 GRPEL2 PPOX YME1L1 NSUN4 SLC25A46 NUDT13 MT-ND3 SFXN5 HTRA2 TMEM205 UCP2 PET100 AKR7A2 SLC25A47 FUNDC2 SLC37A4 COQ8B SPATA19 DNM1L RDH14 ISOC2 NDUFA11 IMMP1L NMNAT3 DDAH1 COX18 TIMCC AGPAT5 BAX ABAT ARF5 ATP5MJ IDH1 PCBD2 NAXE CYP27A1 TARS2 UNG LDHD ADCK2 DHRSX NME4 SFXN2 FASTKD1 OXLD1 TSTD3P ACLY MIMS2 MT-CYB PTS HMBS LYPLAL1 LYRM9 SLC25A34 PRELID1 GPT2 OXSM ARG2 TMEM126B COX7B NDUFAF7 MICU2 OAT ACAD11 BCL2L13 COASY KARS1 ROMO1 NDUFB4 FAM162A PARS2 MTFR1 MCRIP2 PPWD1 ACOT2 SLC25A53 LYPLA1 EXOG GTPBP10 COX7A2L ECSIT CHCHD5 CKMT1A SLC25A32 PXMP4 RAB24 ATP5MF ACSL1 SLC25A38 NUDT8 LIPT1 RECQL4 QDPR SLC25A44 ABCB6 NIPSNAP3A MTHFD2L APOO AARS2 CPT1B MTRF1L PDP2 AGXT2 FHIT IMMP2L PINK1 SLC25A41 PISD PDHA2 MT-ND4 OTC ATXN2 NDUFA13 PGAM5 MT-ATP8 MDH1 LDHAL6B TIMMDC1 TUBB3 COA4 SUGCT LACTB2 FUNDC1 MTHFD2 MTERF3 OPA3 ATP5MC1 ACSF2 METAP1D BCAT2 SDR39U1 HMGCS2 GTPBP3 HIGD1A HADHB NAXD TOMM6 MPV17L2 HTATIP2 FIS1 DUT MSRA OSGEPL1 FLAD1 DNAJC30 FTMT SLC25A43 NGRN TOMM5 ACOT9 RFK PXMP2 RDH13 CHCHD7 HK2 DMGDH MTRF1 DIABLO TRMT10C MT-CO1 AIFM3 ADCK1 ACSS1 GLUD1 TRMT1 ACOT7 MCUB PARL PTPMT1 RHOT1 NNT MMADHC CISD3 METTL5 LETM2 GLOD4 MTRES1 MTPAP GPX1 CAT KMO MTIF3 FTH1 STARD7 DHRS7B STAR HK1 NDUFA1 NAGS CRLS1 ALDH3A2 TOMM70 PYCR2 TRMT2B SLC25A17 AKR1B10 BOLA1 LONP2 GDAP1 CBR3 RHOT2 ABCD3 NUDT19 DELE1 PUSL1 CHPT1 SELENOO ELAC2 CPS1 PDPR COXFA4 DNAJC19 GOT2 GSTZ1 THNSL1 MPST HINT3 FASN OXR1 PUS1 SLC25A40 FAHD1 PSMA6 CCDC51 HARS2 MMAB TSPO CA5B TFAM HMGCL ACACA

Column: EMS128856-supplement-Supplementary_Data_3.xlsx-Table_S3-Unnamed_3
Caption: sets of mitochondrial genes, immunoglobulin genes, ribosomal protein genes and long noncoding RNA genes (**Supplementary Data 3**)
Genes (315): MGARP CDC25C MT-ND4L CMPK2 MRPL43 FOXRED1 MRPL44 PARK7 BCL2L1 P4HB CHCHD6 NDUFB1 MRPL20 MRPS21 TRMT61B PLPBP SCCPDH LDHB ATAD3B MRPL46 MRPS25 FASTKD5 PKLR CYP27B1 MRPS28 DMAC2L MRPL34 RMDN3 MTHFD1 RPIA OGG1 PIF1 AKAP10 MRPL50 NSUN3 EMC2 SIRT4 TCHP ABCD1 NCEH1 MRPL36 MT-ND1 MRPL17 AGXT TDRKH NTHL1 MRPS30 PRDX2 MRPS14 MRPL22 RNASEH1 MRPS12 KIF1B PRDX4 MRPL3 UQCC2 NEU4 MRPS34 SYNJ2BP ACOX1 ANGEL2 EFHD1 FKBP8 DHX30 MRPL48 MRPS23 MAOA COA1 MRPS24 MRPS6 MRPS18A TOP1MT CYP11B2 MRPL4 MIEF1 TMLHE MLH1 PICK1 CKMT1B SCP2 ACP6 BCL2 MRPL32 ABCA9 NUDT6 RAB11FIP5 COXFA4L3 STOML1 MRPL18 MRPL38 PMAIP1 BNIP3L PAK5 GAPDH TMEM186 CRY1 C15orf40 MRPS5 DHODH MRPS33 AMACR MRPS10 MRPS7 PRXL2A ACO1 ATP5MK STX17 MRPL15 TK2 MRPL52 YBEY MRPL16 MRPL1 CLIC4 NT5DC3 MRPS27 ATIC MRPS31 MUL1 PPM1K TFB2M MGST3 PABPC5 MRPL41 MRPL55 MUTYH RCN2 MAOB MRPS11 THG1L SECISBP2 POLG2 MRPL57 RPUSD4 SPTLC2 FASTKD2 BOLA3 DMAC2 PAICS C2orf69 SERAC1 PRSS35 PACSIN2 DDX28 MSRB3 MRPL11 NT5DC2 CYP11A1 RPL34 PDE12 AGR2 CCT7 TCIRG1 PLGRKT CRYZ ASAH2 MGME1 MRPL27 SPATA20 BCL2L2 PTPN4 SLC30A6 BAD SND1 KGD4 SETD9 PREPL ATP10D MRPS17 MRPL19 ABCF2 CYB5R3 TRUB2 BID EEFSEC TPI1 CCDC127 FASTK RPS14 CA5A CYB5A AGMAT MYG1 MRPL40 MICU1 COA7 C15orf61 PYCR1 MRPS26 MRPS16 PEX11B CASP8 EPHX2 ACSL4 MRPL2 MTERF1 MFF GPAM MRPL37 MRPL13 NUDT5 SLC25A6 MRPL54 MRPL10 MRPL12 METTL8 MRPL33 SERHL2 RARS1 PANK2 CMC4 BAK1 MRPS15 TRMT11 ATP5MC2 MRPL28 BNIP3 OBSCN HDHD3 MRPL14 MMACHC DMPK MRPL30 NME6 MRPL51 MT-ND6 MRPS18C AGK QTRT1 TOMM34 DNA2 NIPSNAP3B MRPL53 NME3 DUSP26 DEPP1 MRPS22 SLC22A4 TMBIM4 MISO1 NLRX1 GOLPH3 NCOA4 MRPL9 CEP89 NUCB2 ACYP2 PNPT1 NT5C PET117 DCXR MRPL21 CPT1C TOMM20 DHCR24 PI4KA COMT SFXN4 ARL2 GPX4 FKBP10 RCC1L MRPL45 ATP5MF-PTCD1 MRPS18B NDUFAF3 FAM185A LAMC1 ALKBH1 MRPS2 RPL10A WDR81 GNG5 FASTKD3 OCIAD2 METTL15 PSTK MRM2 RSAD1 HINT1 ARMS2 SOD1 NBR1 MRPL24 FBXL4 AIFM2 MRPS9 MRPL23 CYB5R2 MRPL42 OCIAD1 COMTD1 FABP1 RPS15A IFI27 CYP24A1 RAB5IF RPL35A MTCP1 KRT5 DBI APEX2 MRPL49 MRPL39 SNAP29 NUDT9 RAB32 PRORP MRPL35 TXNDC12 DUS2 GTPBP6 MRPS35 MRPL47 ARMC10

Column: EMS128856-supplement-Supplementary_Data_4.xlsx-Table_S4-Supplementary_Data_4_Genesets_related_to_strong_transcriptional_modules_lateral_genes
Caption: as cell cycle, type I IFN response, or stress (adapted from Li et al.44, **Supplementary Data 4**)
Genes (66): H2AC6 CEP55 CENPE H1-3 H2BC5 CENPVL1 H2AC12 H2BC14 CCNA2 CENPL CENPI CDKN3 H2AC15 CENPC CENPVL3 H1-5 H2BC12 H2BC11 CENPA CENPK CENPP H2AC1 H2AC11 H2AZ1 FOXM1 ANLN CPAP ASPM H2BC13 H1-4 CENPH H1-2 CDC20 H2AC16 CENPQ H2BC1 H2AC17 CENPM H2AC8 H2BC9 H2BC3 CENPW H1-1 CCNB1 CENPV CENPB H2BC15 CENPN H2AC7 H2AC4 GTSE1 CENPF CENPT CDCA8 CD63 CENPVL2 H2BC17 BIRC5 H1-6 CKAP2L CCNB2 H2AC13 H2AC14 CCND1 CENPO DLGAP5

Column: EMS128856-supplement-Supplementary_Data_4.xlsx-Table_S4-Unnamed_1
Caption: as cell cycle, type I IFN response, or stress (adapted from Li et al.44, **Supplementary Data 4**)
Genes (71): H2BC21 H4C15 H3C15 SMC5 H3C12 H3C13 H4C14 KIF15 HMGB2 HJURP TK1 H2AC21 SMC3 SMC1B MCM3 H4C5 HMMR STMN1 PCLAF H4C12 H3C6 RRM2 TUBA1B MKI67 HMGB1 KIF14 SMC4 LMNA H2BC18 KIF11 H4C16 H4C7 TOP2A H4C2 TYMS SMC2 H4C8 H2AC18 H2AC25 NCAPG H4C13 H4C3 H3C7 H2AC20 PRC1 H3C11 SMC1A H4C9 H4C11 H4C1 H3C3 H3C14 H4C4 NUSAP1 H3C8 H4C6 SMC6 H3C10 H3C4 PCNA H3-7 H3-4 UBE2C PLK1 H3C1 KIF2C TUBB H2BC26 H3C2 TPX2 H2AC19

Column: EMS128856-supplement-Supplementary_Data_4.xlsx-Table_S4-Unnamed_3
Caption: as cell cycle, type I IFN response, or stress (adapted from Li et al.44, **Supplementary Data 4**)
Genes (56): ISG20 SAMD9L IFITM2 IFI27L1 IFI44L LGALS9 TNFSF10 IFIT3 IDO1 CXCL11 HERC5 OAS1 IFIT5 RIGI IFI35 NT5C3A IRF7 IFI6 EPSTI1 IFIH1 IFI30 GBP1 EIF2AK2 OAS2 MT2A IFIT2 IFI16 CCL2 PLSCR1 ISG15 CCL7 IFIT1B IFITM5 STAT1 IFITM3 MX1 UBE2L6 WARS1 LY6E IFITM1 CXCL10 IFITM10 OAS3 SAMD9 RSAD2 XAF1 IFIT1 IFI44 MX2 GBP4 CCL8 IFI27L2 CXCL9 IL1RN OASL APOBEC3A

Column: EMS128856-supplement-Supplementary_Data_4.xlsx-Table_S4-Unnamed_5
Caption: as cell cycle, type I IFN response, or stress (adapted from Li et al.44, **Supplementary Data 4**)
Genes (28): HSPA1A CALU FOS HSP90B1 UBC ZFP36 HSP90AA1 DUSP1 HSPA1B HSPH1 HSP90AB1 DNAJB1 IER2 BAG3 SOCS3 ZFP36L1 NFKBIZ HIF1A EGR1 HSPA6 ZFAND2A JUNB NFKBIA JUN SLC2A3 RGS2 HSPB1 FOSB
